Paper: PMC12055601
Source: Rummagene, which extracts columns of genes from supplementary tables. Genes are given as human symbols even where the study used another organism, and not in the table's order.

Column: 41375_2025_2572_MOESM1_ESM.pdf-5-SenUp
Genes (28): ALDH1A3, CCND1, CDKN1A, CDKN2A, CDKN2B, CREG1, CYP1B1, EIF2S2, ESM1, GADD45A, GSN, IGFBP2, IGFBP5, IGFBP7, MAP1LC3B, MDM2, MMP1, OPTN, PLA2R1, RGL2, SERPINB2, SMPD1, SMURF2, STAT1, TNFAIP2, TNFAIP3, TP53, YPEL3

Column: 41375_2025_2572_MOESM1_ESM.pdf-5-SenGa
Genes (38): ATM, ATRX, BABAM2, BTG2, CCL2, CCND1, CDKN1A, CDKN2A, CDKN2B, CNOT12, DCUN1D3, DLG1, EGFR, FAP, FBXO31, FOXO4, GADD45A, INHA, KLF4, LIF, MDM2, MUC1, NABP1, NEK11, NUPR1, PDCD4, PIDD1, PLAAT3, PLK3, PRKACB, RPS27L, RPS6KA2, TIMP2, TMEM67, TP53, TRIM37, TSPYL2, XPC

Column: 41375_2025_2572_MOESM1_ESM.pdf-5-iSASP
Genes (43): ACVR1, AGER, ANG, AREG, AXL, BMP2, BMP6, CCL1, CCL13, CCL2, CCL20, CCL25, CCL26, CCL3, CCL5, CCL7, CD55, CD9, CEBPB, CSF1, CSF2, CSF2RA, CSF2RB, CSF3, CXCL1, CXCL11, CXCL12, CXCL2, CXCL3, CXCL5, CXCL6, CXCL8, DNASE1, EDNRB, EGFR, EREG, ETS2, FAS, FGF2, FGF7, GDF15, GEM, GMFG

Column: 41375_2025_2572_MOESM1_ESM.pdf-5-SCAPs
Genes (44): ACKR3, ANGPT1, ANGPTL4, ANXA4, AQP1, ARHGEF2, ARRB1, ASNS, ATF4, BABAM2, BDKRB2, BIRC3, BMP4, BNIP3L, BTBD10, BTG2, C5AR1, CAMK1D, CCL2, CCL5, CCN3, CCND2, CD200, CDKN1A, CFLAR, CLN8, COMP, CPEB4, CTH, DAB2, EGFR, ELL3, EVI2B, FAIM2, FANK1, FYN, GAS6, GBA1, GBE1, GCLC, GDNF, GRN, GSK3B, HERPUD1

Column: 41375_2025_2572_MOESM1_ESM.pdf-5-IFN-SASP
Genes (44): ADAR, BST2, CASP1, CAV1, CCRL2, CMPK2, CXCL10, DDX60, EIF2AK2, IFI16, IFI27, IFI30, IFI6, IFIH1, IFIT1, IFIT2, IFIT3, IFITM1, IFITM2, IFITM3, IFNA1, IFNAR1, IFNAR2, IFNB1, IFNE, IFNW1, IL33, IL7, IRF1, IRF2, IRF3, IRF5, IRF7, IRF9, ISG15, ISG20, JAK1, JAK2, LPAR6, MAL, MET, MMP12, MNDA, RIGI

Column: 41375_2025_2572_MOESM1_ESM.pdf-6-GRN
Genes (44): HFE, HGF, HIF1A, HMOX1, ICAM1, ICAM3, IGF1, IGF2R, IGFBP1, IGFBP2, IGFBP6, IL13, IL15, IL1A, IL1B, IL6, IL6R, IL6ST, IL7, INHA, INHBA, IQGAP1, ITGA2, ITIH4, ITPKA, JUN, MIF, MMP1, MMP10, MMP12, MMP13, MMP14, MMP2, MMP3, MMP7, MMP9, NGF, NPFF, PECAM1, PIGF, PLAUR, PTGES, RHBDD3, RPS6KA5

Column: 41375_2025_2572_MOESM1_ESM.pdf-6-HLA-F
Genes (44): HMGN5, HSPB6, HTR2B, ICAM1, IFI6, IFIT3, IKBKB, IL1A, IL6, IL6ST, IRS2, ITGAV, ITPKB, KLF4, LEP, LRP1, LRPAP1, LRRK2, MAP2K5, MAP3K12, MDM2, MUC1, NME5, NOL3, NOTCH2, NPAS2, NRBP2, NTF3, NUPR1, OSR1, PAX8, PDCD4, PDGFRB, PDK4, PDPN, PIDD1, PLK3, PRKAA2, PRKCZ, PRKN, PSEN1, PSEN2, PTGFR, PTK2B

Column: 41375_2025_2572_MOESM1_ESM.pdf-6-MX1
Genes (13): MX2, MYD88, NOS2, OAS1, OAS2, OASL, PROCR, SAMD9, STAT1, STAT2, STAT3, STING1, TNFSF10

Column: 41375_2025_2572_MOESM1_ESM.pdf-7-SERPINB2
Genes (13): SERPINE1, SERPINF2, TGFB1, TIMP1, TIMP2, TNFRSF10C, TNFRSF11B, TNFRSF1A, TNFRSF1B, VEGFA, VEGFC, WNT2, ZP3

Column: 41375_2025_2572_MOESM1_ESM.pdf-7-RBCK1
Genes (29): RETREG1, RNF144B, SCG2, SERPINB2, SH3RF2, SLC23A2, SLC25A27, SLC7A11, SLC9A1, SOD2, SQSTM1, STXBP1, TAX1BP1, TEK, TIGAR, TJP1, TM7SF3, TMBIM1, TNFAIP3, TNFRSF10A, TNFRSF10B, TNFRSF10D, TNFSF10, TNFSF18, TSC22D3, UNC5B, VNN1, WNT11, WNT5A
